Source: Rummagene, which extracts columns of genes from supplementary tables. Genes are given as human symbols even where the study used another organism, and not in the table's order.

Genes (17): BAG1, DDX17, EIF4G2, FGF2, HCK, HMHB1, IRAG1, MYC, NR1I2, PIM1, PRPS1L1, R3HCC1, RARB, TEAD1, TEAD3, TEAD4, VEGFA
Column: gkx1114.nxml--Gene
Caption: base mutations in the TIS sequence of AUG codons can cause up to a **1**  Genetic variants within the human genome alter the TIS efficiency of non-AUG start codonsHCKTEAD1TEAD3MRVI1NR1I2PRPS1L1VEGFABAG1FGF2PIM1EIF4G2DDX17MYCHMHB1RARBTEAD4R3HCC1

Paper: PMC5778536
